Paper: PMC9822106 (part 8 of 178)
Source: Rummagene, which extracts columns of genes from supplementary tables. Genes are given as human symbols even where the study used another organism, and not in the table's order.

Column: pcbi.1010761.s009.xlsx-Endo_GEMs-V711
Genes (25): CDK12, MAST3, RHCG, CXCL17, FAM78A, PHKG2, CREBZF, GPR160, ACAT1, VEZF1, MTMR6, UNC13D, FBXO44, TTC33, N4BP1, ZNF701, FHIP2B, CTSD, TMEM143, ZNF570, TRIM58, PPP4R3B, CASC3, RBM47, FOXK1

Column: pcbi.1010761.s009.xlsx-Endo_GEMs-V712
Genes (28): SELENOO, ZC3H8, RASSF3, STK24, TAS2R14, CP, KLHL2, CFD, MXRA5, WBP1, ST3GAL2, DCAF5, RGS5, BOLA2B, GNS, TMEM71, FBXO28, RIF1, MAPRE2, TFF3, MYOM2, CLCN5, ZNF786, NAAA, UBR1, PDZK1IP1, ZKSCAN3, EVI5L

Column: pcbi.1010761.s009.xlsx-Endo_GEMs-V713
Genes (23): WASHC1, L3MBTL3, ZNF766, ZNF74, PLIN2, FBLN7, BCL9L, RRAD, H6PD, WNT5A, MAFB, ATM, CD72, TLE4, ZNF615, TRIM33, TLK1, SPNS2, LMBR1L, KIAA1143, PANK3, PRSS8, PFKFB4

Column: pcbi.1010761.s009.xlsx-Endo_GEMs-V714
Genes (22): CCDC7, CCL21, F5, RND3, ZNF502, AKNA, SERINC5, THAP5, QTMAN, KLHL27, DHX58, SECISBP2L, GLT1D1, CHM, GPATCH2L, CALHM6, ANKRD17, ANKAR, PDGFB, GAN, AGTPBP1, KLHL21

Column: pcbi.1010761.s009.xlsx-Endo_GEMs-V715
Genes (24): APOL2, ZNF518A, DPYD, NGDN, INPP4B, SRGAP2, NPIPA1, PID1, HOPX, CYGB, C2orf42, MAP1LC3B2, KBTBD2, RCHY1, NBEAL2, KMT5C, BMF, RB1, LRIG1, TRIM33, SPMIP4, IKBKE, ERRFI1, GNS

Column: pcbi.1010761.s009.xlsx-Endo_GEMs-V716
Genes (23): CAMK1D, BAHD1, TSPAN13, HCAR2, CDK17, ZBTB37, FGD2, FBN1, DERL3, MKLN1, USE1, B4GALT1, FCRLB, CORO1C, LARP4B, ERCC6, SGSM3, U2AF1, GSK3B, PNPLA2, DUSP22, ZNG1B, PHF7

Column: pcbi.1010761.s009.xlsx-Endo_GEMs-V717
Genes (25): PTPN12, SLC30A7, SLC9B1, STC1, GMFB, TMED8, CCN1, NLRP1, IL6R, EXOC8, MMP2, AP4S1, ZXDA, RSKR, TENT5C, ATP11B, YJEFN3, LAMB3, S1PR1, STK38L, ZNF234, PNPT1, SIGLEC14, PABPC1L, IGIP

Column: pcbi.1010761.s009.xlsx-Endo_GEMs-V718
Genes (20): ACSL6, MAGEH1, CD1D, ECD, PLCL2, MSLN, DPP4, ATP8A1, MAN1A1, RAP1GDS1, SEL1L3, DHX8, GCH1, CRACR2A, RFX3, IRF2BPL, JADE1, ATG2B, TMEM106B, BTG1

Column: pcbi.1010761.s009.xlsx-Endo_GEMs-V719
Genes (17): DDX39B, ARHGAP17, CCDC82, NGDN, ADAM15, EDN1, TNFSF13B, C1QTNF3, PLBD1, CDH23, HECTD4, ARB2A, ST3GAL1, ARHGAP19, GGA2, CDK12, NOMO1

Column: pcbi.1010761.s009.xlsx-Endo_GEMs-V720
Genes (27): POLR2J2, AVL9, ANKRD36, PCNX1, LAMB1, SYNJ1, KRT7, DSP, VCAN, SLC36A1, CUL9, PDK1, RCBTB1, AUTS2, DCAF16, PGPEP1, RCHY1, CTBP1, USP35, CHORDC1, CD96, CREBBP, ZNF91, SLC25A36, IL17RB, RRAS2, ATP2A3

Column: pcbi.1010761.s009.xlsx-Endo_GEMs-V721
Genes (23): GPR68, CPEB4, TBC1D4, MTMR12, TIPE2, OTUD3, SORBS2, MEMO1, MMP7, RNF125, MCOLN1, ZNF766, SP4, ITGB8, LYAR, ZNF726, BACH1, TNFSF15, GOLM2, RUNX3, GRK5, RNF141, DDX60L

Column: pcbi.1010761.s009.xlsx-Endo_GEMs-V722
Genes (25): GPR68, DLL4, SLFN13, UBE2V1, THAP1, PI16, ZNF75A, HGSNAT, RREB1, POLR2A, BAMBI, SERPINF1, POM121C, AP4E1, GTSF1, PCDH9, CSAD, MDC1, DIS3, CPVL, NTHL1, GPNMB, TBC1D14, PLEKHA1, SLC25A45

Column: pcbi.1010761.s009.xlsx-Endo_GEMs-V723
Genes (26): MTMR3, RGPD5, RASGEF1B, NOL10, NEMP2, MAPK8IP3, PLCL2, RAD51B, ARIH2, SDR42E2, TMEM244, ZNF14, LMBR1L, CDK11A, ZRANB1, TMEM33, ARID4A, CRLF3, CSGALNACT1, TCHP, EVI5, WDSUB1, SCG5, LAIR2, ASPHD2, COLGALT2

Column: pcbi.1010761.s009.xlsx-Endo_GEMs-V724
Genes (24): IGSF22, APBB1, TUG1, METTL4, PPM1L, ARAP3, MXRA5, PEX6, GDPD5, MVB12B, CA11, NRIP1, LMOD3, MAP7D3, BEX2, NOTCH1, WDR26, ANKRD17, TNNT1, CXorf65, NOCT, TP53INP2, NPTN, TMEM267

Column: pcbi.1010761.s009.xlsx-Endo_GEMs-V725
Genes (21): ZNF708, PHKA2, SETD2, PGM2L1, RGP1, WWP2, PHTF2, DIP2A, BBIP1, BAG3, GPD2, DPF2, ATXN7L2, CRYZL1, LARP4B, TIMD4, EXOG, PPP3R1, SMCR8, APOBR, CHN1

Column: pcbi.1010761.s009.xlsx-Endo_GEMs-V726
Genes (24): SEPSECS, ORAI2, CCPG1, SBF2, SFN, PLCE1, ADCK1, PLEKHO2, PPP3R1, GPX3, MAML2, FOXK2, BCDIN3D, ZBTB11, ZSWIM6, PDE3B, EED, ZFR, HERC2, RNF168, DHX30, ZNF516, SLC38A9, FCSK

Column: pcbi.1010761.s009.xlsx-Endo_GEMs-V727
Genes (25): HPS4, RBM22, APOC1, PPP1R35, KLRG1, DHX30, SEC24D, RASA3, TANGO6, VPS37B, PPM1D, PRKACA, PIGG, ATG9A, SMNDC1, SF3A1, SNRK, NBPF9, SLX4, ZNF253, ANKRD55, LASP1NB, NKRF, PLTP, HMGB2

Column: pcbi.1010761.s009.xlsx-Endo_GEMs-V728
Genes (25): TM7SF2, POLD4, TPRN, LTA4H, HCAR3, CASC3, ADPRH, CBX4, MCM5, RALGAPB, RAF1, DERL3, SPRY1, TMEM209, RAB1B, RSAD1, NREP, CDC20, C2, SAMSN1, ENC1, USP7, CPEB2, TNKS2, ALG6

Column: pcbi.1010761.s009.xlsx-Endo_GEMs-V729
Genes (24): WDR11, RABGEF1, ALG6, SCAI, MLKL, NEMP2, SPHK2, ARL17A, XPO7, AP5B1, CCNY, CCDC97, MADD, NUDT19, KLHL24, MAN1C1, FRMD8, ECHDC2, NXF1, CDK19, SPATA6, RNPC3, PTN, KLHL2

Column: pcbi.1010761.s009.xlsx-Endo_GEMs-V730
Genes (26): LCOR, EML3, PMCH, TRERF1, AGA, ZNF549, CAMK2G, ZNF101, PGGHG, FGD4, KDM5D, CCDC174, ANKZF1, IREB2, SNX20, TLR5, TMEM156, BCAM, HHAT, PRRC2B, ZNF417, NTHL1, PATJ, FPR2, ARMC8, XIAP

Column: pcbi.1010761.s009.xlsx-Endo_GEMs-V731
Genes (24): ZNF699, MR1, CBFA2T3, IRF7, BMP2K, CRISPLD2, LY6G5C, DNASE1, ACP5, MADD, TMEM176B, MTSS1, FAAP100, ZBTB20, RUFY1, HGS, KCNMA1, TXNDC16, STAT6, ZDHHC6, RSKR, RPRD1A, ERO1B, ORMDL3

Column: pcbi.1010761.s009.xlsx-Endo_GEMs-V732
Genes (24): MIA3, PTER, GAK, PBXIP1, ZFP91, VEZF1, STARD4, SAXO6, MED26, CXCL9, CUL4A, GMIP, GSTA1, ZNF500, AKR1C3, ZSWIM1, PCED1B, BEND7, MKNK2, SYNE1, PRR5L, MAN2A2, ZNF350, SOBP

Column: pcbi.1010761.s009.xlsx-Endo_GEMs-V733
Genes (23): IKZF5, MED15, CD302, TNS2, CEP126, MPP1, TCF20, CD79A, COL6A3, CACUL1, APOD, PATJ, SLK, CORO7, ICA1L, ZNF200, MLXIP, MOSPD2, ZNF644, ZNF726, OGT, SLC25A42, HPS4

Column: pcbi.1010761.s009.xlsx-Endo_GEMs-V734
Genes (25): LACTB, DOP1A, BCL2, STAG3, RINL, CCNYL1, POGK, SF3B3, WDR82, ZNF577, PLB1, SECISBP2L, ZNF780A, OAS3, ZNF468, LPCAT4, TMEM156, TMED8, NOL4L, BRD9, NPHP3, UBA1, COL8A1, MAFB, FBXL20

Column: pcbi.1010761.s009.xlsx-Endo_GEMs-V735
Genes (23): KLHL9, ZFAND2A, ERRFI1, ARHGAP17, CNFN, PTGER4, PNPLA2, CNOT8, H2AC6, PGD, MAP3K3, LTA4H, MYB, EP300, RBM12B, TBX1, CAMTA2, EPB41, PTGDR, DUSP5, LENG1, SP1, HELQ

Column: pcbi.1010761.s009.xlsx-Endo_GEMs-V736
Genes (26): COL7A1, MAPK14, ITGA4, SIN3B, FBXO3, VPS53, CSF3, MAOB, IRGQ, ABHD3, CLK4, MAPDA, TNC, POU2F2, PNPLA6, NOMO3, SPEF2, PROX1, RUNX1T1, PDGFD, ZNF784, ABCC10, MTHFSD, ZNF554, ZC3H4, HS3ST1

Column: pcbi.1010761.s009.xlsx-Endo_GEMs-V737
Genes (26): TRAPPC2, H4C16, CLDN11, ARHGEF7, ZSCAN25, EGLN3, ZNF277, MIGA2, APBB3, LY6K, FILIP1, TOP3A, KLHL26, CIPC, PEAR1, CCDC82, CKLF, WBP1, DLC1, ZBTB4, RNF216, PLEKHO2, EFR3A, MAP1LC3B2, RAB2B, ALG12

Column: pcbi.1010761.s009.xlsx-Endo_GEMs-V738
Genes (25): USP47, IL10RA, TLK1, TOP2B, PPP1R3F, CASP2, DOCK2, SLC71A2, CEBPD, CRTC3, MAST3, MORC3, SNCA, ATP8A1, MKLN1, ID1, HACD4, CENPT, BDKRB2, VPS41, RASSF4, DDX60, PHKG1, TIA1, EFHC1

Column: pcbi.1010761.s009.xlsx-Endo_GEMs-V739
Genes (28): ZNF778, PLXDC1, TIGD7, PDS5A, CWF19L1, ETV2, ZNF230, FSTL1, TUBB2A, AKAP8, SIRAL2, SHISA2, POLH, PAXIP1, METAP1D, ADGRE1, SGPP1, MDM2, ANKRA2, ZNF14, CEP170, ZNF652, ADCK1, DOT1L, DIP2A, JARID2, DTNBP1, EML4

Column: pcbi.1010761.s009.xlsx-Endo_GEMs-V740
Genes (23): RHEX, PLCXD1, RESF1, ZNF142, AMT, SFRP4, SSBP2, FOS, CCDC18, RPS29, SPATA6, ARHGAP35, RAB11FIP1, MBTPS1, ADNP, AGO1, ITGA2, HEG1, S100P, ZKSCAN3, USP21, ZBTB20, MAP4K5

Column: pcbi.1010761.s009.xlsx-Endo_GEMs-V741
Genes (26): GATAD2B, IL23A, CEACAM21, MICU2, KLHL26, C12orf75, SPINK5, NOCT, DUSP16, FOSB, COL5A1, BROX, SLC12A6, ZNF526, CPAMD8, FXYD1, RAB27A, SPHK1, PSCA, H2AC8, SERPINB9, TMEM86B, SENP3, ZCCHC24, FOXK1, BLK

Column: pcbi.1010761.s009.xlsx-Endo_GEMs-V742
Genes (26): FAM24B, SIGLEC14, ATXN2L, POU3F1, EXOC6, SYNE1, AFAP1L2, CEP350, KCTD18, NTHL1, SESN2, HNMT, SCGB3A1, FLT4, GABARAP, C11orf71, VPS53, BPGM, YTHDF1, THBD, DEGS2, HAMP, RNFT1, PCNA, ATP8B2, ZNF665

Column: pcbi.1010761.s009.xlsx-Endo_GEMs-V743
Genes (25): TCAF2, MSL1, MAGIX, HIPK2, RPS6KC1, RAD9A, DUOX1, ZNF879, MICA, SAMD9, ST6GALNAC6, SPINT1, AMPD3, ATXN3, MT1F, MAGEE1, BCL9L, APOBEC3C, NAALADL1, NPW, ELMO1, SERF1A, FASTKD5, BEX2, HTT

Column: pcbi.1010761.s009.xlsx-Endo_GEMs-V744
Genes (24): JHY, TTC31, FOXO1, TSGA10, KPNA5, YLPM1, C1orf162, FOXP3, ANKRD55, GALNT11, VAV3, SAP30, ZNF417, C11orf71, ELK4, NCOA1, EMILIN2, RAD51D, SLC38A7, MBOAT1, SPOP, PXN, NPHP3, NKG7

Column: pcbi.1010761.s009.xlsx-Endo_GEMs-V745
Genes (24): IDO1, KANK3, ANKFY1, ZNF524, IFI30, STAT2, FTH1, TFPI2, PRRC2A, TMF1, EPB42, DENND4B, SMCHD1, ZNF253, CTSK, CCL13, EEIG2, FAM199X, GABBR1, METTL16, CSTF2T, HIRA, MTRFR, CXCL10

Column: pcbi.1010761.s009.xlsx-Endo_GEMs-V746
Genes (26): TTC38, RAB37, SLC7A11, TDRD9, ARFGEF1, FNDC3B, ITGA2, RNF141, POFUT2, IL3RA, NMT2, PTGS2, HIP1, SDC2, MT1G, PDK1, RAB27A, GABBR1, KLHL18, GMEB1, PKHD1L1, TASOR, ZFR, TNFRSF12A, EGR2, ING3

Column: pcbi.1010761.s009.xlsx-Endo_GEMs-V747
Genes (22): TNFAIP2, STARD9, RNF170, ARL11, TMEM209, SCGB3A1, HERC2, P2RY11, ATXN7L2, GBA2, FRS3, KIAA0586, IL3RA, HDDC3, KCTD13, FILIP1, RIN3, CXXC5, CHKB, ORAI2, GABBR1, BPIFB1

Column: pcbi.1010761.s009.xlsx-Endo_GEMs-V748
Genes (21): WDSUB1, C2CD2L, TSC2, SRGAP2C, URI1, NOL12, UBXN2B, LENG8, FKBP11, SRPX, ATP6V0A2, SNX22, TMEM60, DHX58, HEATR1, VNN1, SLC25A20, GOLGB1, ZNF225, MBOAT1, CLEC11A

Column: pcbi.1010761.s009.xlsx-Endo_GEMs-V749
Genes (22): FAM167B, ATP13A2, CRCP, PDS5A, RAB27A, SMKR1, ZNF548, PDZK1IP1, TTC39B, ASCC3, GGT5, TPK1, TIA1, INPP4B, ZNF682, DERL3, ZMYND11, BCAS3, CTDSPL2, TRIQK, ZNF585A, TMEM229B

Column: pcbi.1010761.s009.xlsx-Endo_GEMs-V750
Genes (25): COL4A1, RASSF4, RECK, TYK2, CUL4A, IGFBP3, PUS10, ZNF280D, ALDH3B1, BTAF1, P2RY8, BTBD7, ABHD13, TNRC18, B4GALT1, MAPK14, LY75, STRADB, SEC24B, RINL, ZNF160, SBNO2, SCG5, GABPB2, H2BC11

Column: pcbi.1010761.s009.xlsx-Endo_GEMs-V751
Genes (26): THAP12, EPS8, C1orf162, CNST, CCR6, PHKA2, GRAP2, SAA1, FLOT2, CARD11, KRIT1, LAMA4, DENND4C, RP9, ATP8B2, VAMP1, TRAFD1, MYL5, TBKBP1, BACE2, RNF138, MAP2K6, CDKN2D, SPATA20, GOLGB1, ADAP2

Column: pcbi.1010761.s009.xlsx-Endo_GEMs-V752
Genes (25): ZNF879, ASXL2, RASSF3, ZNF566, TK1, FRY, ATP1B3, CXCL11, ARHGEF26, ZNF699, VCL, CAPN10, SLC25A30, APOC1, EPS15L1, XPO1, UGCG, VHL, PTHLH, SLFN13, GCLC, MS4A2, POU2F2, ZDHHC6, EPB41

Column: pcbi.1010761.s009.xlsx-Endo_GEMs-V753
Genes (23): LTO1, TYW1B, H4C8, HAL, SDR39U1, PPP1R3F, PEX39, ZNF217, CYP27A1, DHX37, THAP12, HK2, HBA1, NOMO3, TGFB3, SLC25A30, PPP1R12B, MCF2L2, PPP6R3, SYMPK, ZNF517, LY75, ZMYND8

Column: pcbi.1010761.s009.xlsx-Endo_GEMs-V754
Genes (26): ABI3, WASHC4, ABHD15, RPS6KB1, CALCOCO1, FAM117B, WDR37, RALGDS, GAB1, XIAP, ITGB8, DIABLO, FCGR3A, RNF44, METTL3, WHAMM, TUBGCP5, OCEL1, ST8SIA4, ZNF18, TGFBRAP1, BCL2, LAMA3, NAPEPLD, MT1G, SIGLEC10

Column: pcbi.1010761.s009.xlsx-Endo_GEMs-V755
Genes (24): LAMA3, FAM111A, AGGF1, PTN, TBC1D25, ZNF761, DISC1, WWP1, TIA1, HAGHL, RGCC, TFE3, PEX26, RNF216, RBM15, ERGIC1, TIGD7, MPPE1, ZNF528, CATSPERG, LIPT2, ARID3A, FAM53C, ORC4

Column: pcbi.1010761.s009.xlsx-Endo_GEMs-V756
Genes (23): CXCL14, EDEM3, BMPR2, ARHGEF37, JMY, TMEM164, ANKRA2, ZNF274, HSPA1L, NFKBID, FKBP11, MICAL3, LATS1, CDH11, TLNRD1, MMEL1, CD79B, MTUS1, FBN2, STXBP4, S1PR2, THUMPD1, CEMIP2

Column: pcbi.1010761.s009.xlsx-Endo_GEMs-V757
Genes (25): SMARCA2, DNAJB1, STX17, NOP9, MSH3, BMF, LY6K, LDLR, ZNF43, ATP6V1E2, TAOK1, RNF214, GNA15, DNAAF2, FAM162B, P2RX7, PI4KA, SPOCK2, TSPAN32, PCGF3, APBB3, GOLGB1, RBM15, ZNF879, COL12A1

Column: pcbi.1010761.s009.xlsx-Endo_GEMs-V758
Genes (25): RASA2, OGFRL1, ZNF395, FBXO3, IER5, STXBP3, SLC9A6, MDC1, TOB2, TCAP, TOPORS, ATXN7L2, DOP1B, FAM78A, AEBP2, EFNA1, SAMTOR, S100A7, LYRM9, UBE2G2, STRADA, ZNF563, TAF6L, TRIM14, KLHDC10

Column: pcbi.1010761.s009.xlsx-Endo_GEMs-V759
Genes (24): MT1F, TENT5A, KANSL2, RGP1, GZF1, BBS2, ST8SIA1, AOPEP, STX16, LRP2BP, SNX13, UBE2S, VCPIP1, IPMK, NUPR1, ITGA6, NBPF20, MMP9, ZFP91, MKLN1, MYO1F, GTPBP10, SNX10, CEPT1

Column: pcbi.1010761.s009.xlsx-Endo_GEMs-V760
Genes (26): GPR183, ADAT1, TAF4, RNF220, MYLK, SPRR2D, FOXO1, CCDC80, SLX4, NPAT, TAF3, TIMP2, PRR5L, QTGAL, ZNF644, DYRK1A, TUBE1, HSD11B1, EBF1, RHBDD1, CISH, IL1R2, SECISBP2L, HNMT, MPZL2, FGFBP3

Column: pcbi.1010761.s009.xlsx-Endo_GEMs-V761
Genes (25): SEMA6B, FAM76B, THRA, MORC3, MRPL10, PRRT2, FGF7, CWC25, TOX2, FBXW7, TYW5, NSUN6, ARHGEF9, PATL1, AGMAT, FBXO11, CERK, RNF44, FNDC3A, NPHP3, DNAH1, DNASE1L3, SORD, CFB, SCN1B

Column: pcbi.1010761.s009.xlsx-Endo_GEMs-V762
Genes (26): DGKH, TMEM65, PHF7, TTF1, INO80D, KRT19, PLAGL1, RAB21, MTHFSD, DOCK2, POLG, AP3M1, NUP214, ZNF267, PLAGL2, TRPS1, ACER3, PRKACA, DUSP14, NOMO3, SHLD1, CD248, IRF8, NIPAL3, HS3ST1, COL5A1

Column: pcbi.1010761.s009.xlsx-Endo_GEMs-V763
Genes (23): MB, CES2, LAMB3, SNED1, ZNF564, NCKAP5L, INAFM2, SNX14, SETD5, IDNK, TRIP12, IL11RA, SFI1, DHRS1, CSRP2, CYB5R1, SYNJ2BP, CREBBP, ZNF385A, GNB4, MVD, ARID4A, BRD9

Column: pcbi.1010761.s009.xlsx-Endo_GEMs-V764
Genes (27): ABR, SMOX, AHI1, NECTIN2, SYNE1, COL4A2, TMEM116, FAM43A, ZNF644, UCN, CDA, GPAT4, ZNF121, NCALD, PGLYRP2, LYPD3, HBA2, CD300E, CPD, RAB20, ARMCX3, CXADR, NCAM1, EXOC2, CDC14A, ITGA1, TBC1D24

Column: pcbi.1010761.s009.xlsx-Endo_GEMs-V765
Genes (21): WDR5B, TACC3, SKI, ZNF875, CNOT10, ABHD15, PPM1N, RGS2, RNASEK, FNIP2, FBXO28, CCDC180, CAPN7, TRIM23, MALT1, NCBP3, PDE4DIP, SLC25A36, ARID2, GLCCI1, RBL1

Column: pcbi.1010761.s009.xlsx-Endo_GEMs-V766
Genes (23): CCL28, TANGO2, NSUN5, SLC12A6, ANKRD44, ZBTB40, ZNG1B, TMEM127, STAG1, CMTR2, GADD45A, HENMT1, PLAGL1, MAPRE2, EBF1, KANK3, PPFIA1, ZNF585B, PRKAG2, CA2, LENG1, PHLPP2, GBP3

Column: pcbi.1010761.s009.xlsx-Endo_GEMs-V767
Genes (24): CUL5, ZNF740, OGT, ARAP2, GDF15, MAGEH1, ZNF778, ANKMY1, CCL28, POLL, ETS2, SLX1A, STAT5B, ZNF2, MGA, BRF1, PGBD4, CCDC32, KMT2D, SFXN5, TIA1, RPRD2, DHRS3, NOL12

Column: pcbi.1010761.s009.xlsx-Endo_GEMs-V768
Genes (27): FASTKD5, AKAP5, ZBTB33, VPS13C, C11orf71, CPM, COG5, SGMS1, SPNS3, FAM184B, PIKFYVE, PPM1F, COXFA4L2, DGCR6, ZNF592, KCTD2, ZNF785, MANBA, LOXL1, MCTP1, SFXN3, DRC12, ACKR3, AP5M1, DCAF5, DLG1, EGLN3

Column: pcbi.1010761.s009.xlsx-Endo_GEMs-V769
Genes (25): CALCRL, AMY2B, CLEC7A, PPP1R10, OXSR1, NFKB1, PER1, P2RY8, CD34, ZBTB18, PABIR3, PLBD1, ZNF692, MFAP4, PSAP, RUNX1, HTRA3, CCDC80, FAM53B, CYSLTR1, SYT15, SLC37A3, ARRDC4, LGALS1, NEK9

Column: pcbi.1010761.s009.xlsx-Endo_GEMs-V770
Genes (21): ATG14, CEP128, ANTXR2, CHD1L, USP6, KLF5, WWTR1, OPN3, ITFG2, DPT, SPOP, KSR1, PLEKHG2, SLC14A1, TLK1, HBEGF, RBBP5, CDKN1C, RBM48, FBXO3, ANPEP

Column: pcbi.1010761.s009.xlsx-Endo_GEMs-V771
Genes (25): C1orf174, MCTP1, TTF1, TOX2, SORL1, ZNF292, PDS5B, TTC21A, HEXIM1, INSIG1, BAHD1, RORA, NOTCH3, PGBD2, METTL16, HELZ, PIDD1, SUGP2, SLPI, RAB33A, NRF1, XPC, GK, PIK3CA, L3MBTL4

Column: pcbi.1010761.s009.xlsx-Endo_GEMs-V772
Genes (25): ECD, GALT, DCP1B, AP1S3, PCNX4, KRT6B, CA11, CGRRF1, GAK, EPS8L1, UACA, POLR3A, CA5B, HTRA3, DNAAF2, CACNA2D4, PHF7, TAF1, PDGFB, CLK2, DNMT3A, FRMD4B, STMN3, SLC9A8, DRAXIN

Column: pcbi.1010761.s009.xlsx-Endo_GEMs-V773
Genes (28): SHTN1, BRD1, DGCR6, KRABD2, CLEC10A, INSL3, PHC1, SH2D3C, GNB5, VAV3, COP1, HHAT, GSK3B, COX18, FAM219B, BLTP3B, RPRD2, SETD1A, FANK1, OMA1, SLC39A8, RPS6KA3, DENND10, KCNMB3, NEK7, U2AF1L4, PCID2, AP1S3

Column: pcbi.1010761.s009.xlsx-Endo_GEMs-V774
Genes (25): SSBP3, TBC1D2B, POU5F2, FGF7, ARMC2, CUL3, PCYT2, ZRSR2, RNF169, ZNF461, ASGR1, NHLRC4, CRABP2, KDM4C, LRRC32, PSMA6, LIPT1, DNAAF9, PRSS27, LEMD3, PIGR, HOXB2, SCYL2, TUBGCP4, TBX1

Column: pcbi.1010761.s009.xlsx-Endo_GEMs-V775
Genes (26): APOBEC3G, BDP1, MFHAS1, TAS2R14, KMT2D, IST1, SCAF8, LY75, ABHD18, SYCE1L, USE1, FHIP2A, ZNF726, RYBP, CMTM4, HSPA6, RNF125, FABP3, HPS3, ZC2HC1C, ATG16L1, ATXN1, PRRC2A, KLHL21, DUSP28, PGAP6

Column: pcbi.1010761.s009.xlsx-Endo_GEMs-V776
Genes (24): LASP1NB, TBC1D31, ZNF677, RC3H1, SMCHD1, XYLT2, SMNDC1, TRIM33, QRICH1, AMPD3, DNAJB1, ZMAT3, NADK, THRA, ASPSCR1, MAU2, ZSCAN5A, TGFBRAP1, CNNM2, MTRFR, TRAF3, NR1D2, CHD1L, KIAA0513

Column: pcbi.1010761.s009.xlsx-Endo_GEMs-V777
Genes (25): DCAF15, ZNF141, RANBP10, CTSW, DPP8, ANKZF1, LAMB2, EMSY, AIF1, MSC, SLC9A6, MED29, KPNA6, KAT2B, AMT, ACER3, VEZF1, CHI3L1, TNK2, STEAP4, HPS4, KRT17, CWC22, L3MBTL3, LAMC2

Column: pcbi.1010761.s009.xlsx-Endo_GEMs-V778
Genes (22): CCDC97, HIRA, C5AR2, AJM1, PDE6B, DENND11, ZNF441, EDRF1, ATXN7L1, CNST, CCN2, PPP1R12B, LDLRAP1, TTC33, DCLRE1C, KRT19, PILRB, ZNF526, SEMA6B, ZBTB39, ZNF419, STX12

Column: pcbi.1010761.s009.xlsx-Endo_GEMs-V779
Genes (22): CMTR1, NXF1, ARB2A, EEIG2, IFITM3, AKNA, LGALS7, FOXN2, TNRC18, RABGAP1, ADCY4, MRPL1, WASHC4, TSC2, ZNF747, TSGA10, KDM3A, CTSO, PRKCE, BORCS5, ACSL1, TMEM120A

Column: pcbi.1010761.s009.xlsx-Endo_GEMs-V780
Genes (26): ITPRID2, CRCP, NAGA, ARRB1, RPRD1A, KIFC2, PIDD1, NUP160, TMEM192, PASK, ZFP62, PDLIM3, SERPINA1, RARRES1, USP20, LMO7, ZNF628, RPP21, C1QB, CLCA2, DGKD, GAB3, ZBTB21, CARS2, RCHY1, VPS52

Column: pcbi.1010761.s009.xlsx-Endo_GEMs-V781
Genes (24): ANKRD36, TRIM35, GPCPD1, INPPL1, BLTP2, CST7, ABCA4, ACAT1, HES4, MIA2, ECD, COL7A1, LSR, HERC2, MMAA, RAPGEF2, RNF6, ZCCHC7, CMKLR1, FCF1, SORBS2, HEXIM1, AGTPBP1, OCLN

Column: pcbi.1010761.s009.xlsx-Endo_GEMs-V782
Genes (27): SFRP4, ODAD3, CFP, ENDOV, ATP8B2, HECA, CLEC10A, RNF125, TIGD7, POGLUT1, JMJD6, ZEB2, WDFY1, USF3, AKR1C1, POU5F2, ANKRD17, NSUN6, SEPSECS, CEP120, SPMIP4, VPS36, SBF2, CPE, DAPK2, CARS2, PIKFYVE

Column: pcbi.1010761.s009.xlsx-Endo_GEMs-V783
Genes (22): CEBPA, DGKQ, PIK3C2B, DYRK1A, TMEM127, PLIN2, CMTM8, RGS1, SFXN3, PCED1A, NRG1, PIAS2, TDP1, KCTD20, ZNF701, NXF1, KDM5D, LAMA3, ZGLP1, TAFA2, SLC25A26, UVRAG

Column: pcbi.1010761.s009.xlsx-Endo_GEMs-V784
Genes (23): CC2D1A, E2F3, C2orf76, HRH2, GALNT2, PPP4R3B, AHI1, MAPK8IP3, ZKSCAN2, ZNF432, FANCA, CLN3, SPON2, SPATA20, C2CD2L, PTCH2, OTUD3, ARHGAP18, PGAP6, BNIP3, ELK4, IRF9, ANKAR

Column: pcbi.1010761.s009.xlsx-Endo_GEMs-V785
Genes (25): FBXO33, SNIP1, SMPD1, SLC11A1, S1PR2, EIF5A2, C9orf72, KAT7, POGZ, CCDC184, SERTAD2, CNOT8, IRAG2, DIP2B, PECR, EXOC3, PYROXD2, VPS9D1, CYGB, ECM1, MBTPS1, FAM221A, MED13L, CNPPD1, ZNF222

Column: pcbi.1010761.s009.xlsx-Endo_GEMs-V786
Genes (27): SPIN4, SRF, MRI1, SPG11, RPGR, OCEL1, SLC36A4, HLX, SSBP3, FAM76B, GLCCI1, PIGB, ABHD13, STRADB, AGO4, C11orf21, P4HTM, DICER1, TAB3, GAPVD1, TUBB2B, PROSER1, VPS39, KCTD13, SUPV3L1, IKBKE, MTHFSD

Column: pcbi.1010761.s009.xlsx-Endo_GEMs-V787
Genes (24): ELP2, NHLRC4, IL17RA, C6orf136, SNAPC1, AP1G2, ATP6V0A1, C12orf60, PPP2R2B, CKB, GAS6, CFD, ZNF680, CLMB, PTGER4, CPD, RABEP2, ARHGEF11, CXCL5, C2orf68, MAP3K10, FGFR1, MYLIP, SUZ12

Column: pcbi.1010761.s009.xlsx-Endo_GEMs-V788
Genes (19): ZNF845, PLEKHG3, POSTN, CNTNAP3B, KIF21B, TMEM80, NUAK1, SNTB2, APOE, ADNP2, CCDC18, SYT15, GPS2, NCOA4, SLC36A4, FKBP4, CAPRIN2, USP21, TMEM255B

Column: pcbi.1010761.s009.xlsx-Endo_GEMs-V789
Genes (28): DUSP14, LRRC15, NCALD, ZNF184, PGBD4, ARHGEF3, NPEPPS, RAB12, FBLN2, CENPW, PBX4, AMPD3, C12orf75, KIF13B, SLC2A13, ARID1B, LARP4B, ABRAXAS1, ABHD13, SOBP, SESN2, ATXN3, FTL, SEC24D, NFYA, WDR27, DUSP10, TMEM140

Column: pcbi.1010761.s009.xlsx-Endo_GEMs-V790
Genes (24): DHX38, SMYD4, ACTA2, AGFG2, AXIN1, GAK, PLAC9, RAP1GDS1, CERK, MMP7, SRGAP2, CEP192, KICS2, GADD45G, TAB3, CCR10, KLF10, GMCL1, MLH3, STK36, ZNF275, CD1C, WDSUB1, LMTK2

Column: pcbi.1010761.s009.xlsx-Endo_GEMs-V791
Genes (26): TFRC, TVP23C, KBTBD2, WWC3, SLC9A8, DENND4A, FST, BLOC1S3, TAF6L, SERPINB5, EDEM3, SCAF8, ZNF101, HYCC1, STAU2, CLMN, MCRIP2, HERC4, NLRX1, SLC25A36, TTYH3, SESTD1, ANGPTL4, FBF1, ABL2, CGRRF1

Column: pcbi.1010761.s009.xlsx-Endo_GEMs-V792
Genes (26): BICRAL, LAMP5, GPHRB, PYROXD2, SETD1A, STXBP4, SYNC, PREX1, DCUN1D1, FBLN1, BLTP1, ZFP30, KDM5C, DAPL1, AP2B1, CLDN14, IL10RA, SCAMP4, DCAF5, ZNF304, TNS2, IRF2BPL, ARID1A, CCDC18, JMY, MMP19

Column: pcbi.1010761.s009.xlsx-Endo_GEMs-V793
Genes (26): METTL16, NEK4, FBXO28, KBTBD7, PRICKLE4, NPEPPS, YPEL1, SLC39A10, UBAP1L, BRSK1, XPNPEP3, LRCOL1, IP6K1, WDR83, ITPRID2, TMEM260, WDR6, LMTK2, GPR155, NECAP1, H4C8, MXRA8, CAPS, KRT23, TNFRSF17, RNF103

Column: pcbi.1010761.s009.xlsx-Endo_GEMs-V794
Genes (28): ZDHHC1, FAM13C, TSGA10, XAB2, TNS2, SGSM1, SYNE3, ZGLP1, UBR1, MAPDA, KIAA0232, ASB8, ZNF234, SEMA7A, UNKL, SCGB1A1, SLC25A26, STRADB, NOMO3, SH2B3, RAMP1, ZMYM6, IRF2BP2, KPNA2, TESPA1, SENP6, CD180, ZNF414

Column: pcbi.1010761.s009.xlsx-Endo_GEMs-V795
Genes (22): CRYZL1, CDKN3, UBN2, FMR1, ST3GAL2, TTC12, NLRC5, GALC, NUAK2, ZSCAN12, CCDC50, ATXN2L, SPATA13, ALG13, CDAN1, PGGT1B, BRD10, RANBP6, TBXAS1, MYB, SOBP, SGMS2

Column: pcbi.1010761.s009.xlsx-Endo_GEMs-V796
Genes (24): SLC15A4, H2AZ1, NBPF12, ANKRD35, CBX4, MTERF1, ZNG1E, WDR6, MSH3, RIN2, PLPPR2, AFAP1L2, HIGD1B, ZNF606, MAP2K7, CCND2, TFPI2, MBD6, FKBP4, CCDC146, CACUL1, DGCR6, ZNF785, CLEC14A

Column: pcbi.1010761.s009.xlsx-Endo_GEMs-V797
Genes (26): RBM14, ZNF703, STC1, FAS, AGER, PEX1, STK11, LCAT, ATXN7L2, SETD2, ENTPD4, VEGFA, CACNA2D4, PRDX1, STS, USP53, CEP170, ANKH, GALNT6, SLC8A1, GOLPH3, CENPV, CTC1, EPS8L1, AIF1, RNF14

Column: pcbi.1010761.s009.xlsx-Endo_GEMs-V798
Genes (26): NAIP, FHOD1, YTHDF1, GOLM2, ITK, HERC1, TTC7A, FBXO38, WIPF2, NPW, TLR4, LST1, TMUB2, RXRA, NECAP1, ZMYND11, ASB1, SPATA2L, DHX34, EIF3C, VAMP4, PXN, NUP107, BDKRB2, PTPRG, IL11RA

Column: pcbi.1010761.s009.xlsx-Endo_GEMs-V799
Genes (22): ZFAND2A, MAN2A1, CKAP4, PCDH17, ETFBKMT, SLC17A5, DZIP3, DCLRE1C, SH3TC1, ATXN1, RGS5, TRIM14, FHIP2B, DDX19A, LEAP2, ERRFI1, NSUN6, LMBRD2, PSPC1, AKAP17A, SNX14, ANKRD36C

Column: pcbi.1010761.s009.xlsx-Endo_GEMs-V800
Genes (26): NLRP2, HYPK, FGF7, CXCL11, AMFR, PPM1L, NOCT, PABIR3, RHBDD1, ARMC8, CLIC5, MEGF9, GPANK1, TNXB, MVB12B, TLR1, CASP10, LRRC75A, DTX3L, UXS1, SCN3B, SAXO6, EBF1, TSLIG3B, CEMIP, NPHP3

Column: pcbi.1010761.s009.xlsx-Endo_GEMs-V801
Genes (27): KRT16, RND1, LCOR, ZNF879, CCNT2, ATP10D, ZNF254, TNC, DES, CTSG, CLIC5, IQCN, WWP1, EXOSC6, CYP27A1, CBFA2T3, ITGA2, ATG7, NEDD9, PCYT1A, RUFY2, UBOX5, UACA, ZNF644, SLC26A2, AKT2, BRCC3

Column: pcbi.1010761.s009.xlsx-Endo_GEMs-V802
Genes (25): UBA7, SOCS7, MRPS31, TAF4, C1orf174, IRS2, HMBOX1, SUSD1, POU2F1, ATP1B3, ETNK1, TRIB2, HYPK, ATXN2, E2F3, SCRN2, DGCR2, WDFY3, UIMC1, ZNF528, LAMB3, HRH2, GAB1, STAT2, ZNF605

Column: pcbi.1010761.s009.xlsx-Endo_GEMs-V803
Genes (27): LRP3, UTY, RBM22, SLC37A3, ARL14EP, TTC7A, ZNF7, MAN2A1, BTBD7, PRMT9, ZNF551, ZNF169, RNF122, TTN, CD83, ZC3H18, RORA, RESF1, TFDP2, LETM2, ZNF564, LAMB3, MNT, KHDC4, SLC30A1, PIGG, SPIB

Column: pcbi.1010761.s009.xlsx-Endo_GEMs-V804
Genes (26): STX11, ZNF569, PPP1R16B, GPHRB, CEPT1, KRABD2, SLC9A8, TRIM41, WASHC1, RHOQ, CPE, SEC23A, PLCXD1, LMTK1, RERE, MED13, MMP25, KIN, CCDC88B, SPOCK2, PAPOLG, TBC1D24, NDRG2, H2BC5, TOPORS, NOL9

Column: pcbi.1010761.s009.xlsx-Endo_GEMs-V805
Genes (28): ZNF813, POC1B, ZNF253, IP6K1, FAM8A1, PRMT7, CC2D1A, USP22, MBTPS1, TOR1AIP1, ZNF546, CXCL11, IFT38, PIK3C3, ZNF227, ZNF410, ATXN1, UFL1, UPP1, TRPS1, LRRC58, CENPL, DCAF5, VPS33B, HS3ST3B1, DCAF1, LOXL2, INTS6L

Column: pcbi.1010761.s009.xlsx-Endo_GEMs-V806
Genes (26): ZNF275, ELP2, TBC1D20, PATJ, RFX7, HEXD, ANKHD1, ABCD1, ZNF398, CAAP1, PTAR1, CHCHD6, PLAGL1, APBB3, ZNF816, CACUL1, ZNF287, DENND11, NUP50, RENBP, SEC24A, RAP1GAP2, FMO4, RNF135, GNB5, AKR1C1

Column: pcbi.1010761.s009.xlsx-Endo_GEMs-V807
Genes (27): KRABD5, CDK5RAP1, MAN2B1, CCL23, NPPC, SLC35E3, CCDC18, NUP107, TPP2, TRMT6, SEMA4A, POGLUT1, NR1D2, AKAP10, RPA1, DNHD1, FRS3, DDX60, TRAFD1, INKA2, MUC1, CD86, OGFRL1, DYNLL2, KYAT1, MAP3K3, MMP9

Column: pcbi.1010761.s009.xlsx-Endo_GEMs-V808
Genes (25): ICA1L, ANKS1B, ATP11A, KIAA1143, KRT16, ANO9, ZNF350, LSM14B, BTBD7, CAMK2G, BICC1, PDE4D, GCA, KRABD2, CDK5R1, PABPC3, TANGO2, CD59, MED1, GALNT2, SUPT6H, PWWP2A, FBRSL1, CRCP, TNFRSF10D

Column: pcbi.1010761.s009.xlsx-Endo_GEMs-V809
Genes (26): CCDC152, PPWD1, NIPAL3, ELP2, STAT2, TP53INP2, IRAK3, LRRN3, TRIM23, ULK4, ZNF148, GOLGA8A, ZNF808, DNAJC13, SLC25A45, GLCCI1, ACAA2, CREB1, ANKFY1, BLTP3B, DNAJC5, RND1, ASRGL1, TAFA2, METRNL, HEATR1

Column: pcbi.1010761.s009.xlsx-Endo_GEMs-V810
Genes (27): DUSP23, IL1RAP, PIBF1, IGFBP3, DRC12, TASOR2, MFGE8, TGFB3, MARK2, IRAG2, INAFM2, PITPNC1, GLIPR2, LASP1NB, HBA1, TMEM143, SMIM5, ZBTB35, ZNF600, RMDN2, GTPBP2, KLHDC4, H2AX, KANSL1, GRHL1, RPGR, BACE2

Column: pcbi.1010761.s009.xlsx-Endo_GEMs-V811
Genes (26): DMTF1, NOTCH4, GDF10, ZNF41, PKN2, STARD3, SLC39A9, ZMYM5, CRYAB, PTGS1, CTDP1, ZDHHC2, ZMIZ1, PIGM, KDM7A, TMEM161B, STAT4, DPP4, RNASEL, PLPP5, ZNF708, SLC24A1, GABBR1, MAP3K7, CYRIA, CPEB3

Column: pcbi.1010761.s009.xlsx-Endo_GEMs-V812
Genes (23): GPR183, UMAD1, EEF1G, ELMO2, BMP2K, LCN2, KCNMB3, CPSF2, CEMIP, CMTR2, TSHZ1, GNG7, WFDC1, ZNF792, RGS1, SLCO2A1, NF1, PTGDR, PNPLA2, TCOF1, GRN, DCAF1, APOBR

Column: pcbi.1010761.s009.xlsx-Endo_GEMs-V813
Genes (27): CHD8, VEGFA, FRMD4A, OVOL1, CCR10, BCL2A1, KCTD7, CSTF2T, INSL3, RNPC3, EFEMP1, C6orf132, FRYL, SF3A2, ATP6V1A, BCL2, SMCO4, SDCBP2, FBXO11, BROX, SYTL3, IKZF4, KCNE1, KDR, FBXW4, UBQLN2, DDX10

Column: pcbi.1010761.s009.xlsx-Endo_GEMs-V814
Genes (25): SEC16A, ZBTB37, CCL4L2, NBPF19, PASK, DDX10, DRAXIN, HOOK3, LEAP2, C17orf67, ZNF281, ETV6, CTBS, SLX1A, SIRT1, FANCA, PHF2, SCO2, MYBL2, SHPRH, TAPT1, PDK3, RFX7, ZXDC, TMOD2

Column: pcbi.1010761.s009.xlsx-Endo_GEMs-V815
Genes (26): PPP1R15B, ZZEF1, KRT18, RBM14, FBRSL1, AKR1B10, FBXL5, MAML3, TSPYL4, ZNF875, SSH1, ANKRD44, USP28, MPPE1, CDK10, CCDC3, ARFGEF1, DENND4C, RBKS, SPHK1, AKR1C1, FAM221A, TUBB2B, SPINT1, PAK1, UGGT1

Column: pcbi.1010761.s009.xlsx-Endo_GEMs-V816
Genes (27): BICRAL, ZNF345, GDAP2, ATG14, RNF170, MAN1C1, PBXIP1, ADTRP, ZFP30, ZNF264, NCAM1, KBTBD11, HYCC2, MPP7, IL1R1, ALG13, MTMR10, TYW5, ELMOD3, OTUD3, GCNT4, SFSWAP, PTP4A3, FAM91A1, KIR2DL1, JAK2, ECHDC2

Column: pcbi.1010761.s009.xlsx-Endo_GEMs-V817
Genes (26): KRT7, VPS33B, CMIP, ZXDC, PHAF1, IL10, ZNF783, MCTP2, MTMR9, ACACB, EIF2AK3, SENP7, ANO9, TACC3, MAPKAPK2, RNF122, HARBI1, SP1, TBX1, RASSF2, FAM13C, IRS2, PEAR1, CLASRP, TXNRD1, ARMC2

Column: pcbi.1010761.s009.xlsx-Endo_GEMs-V818
Genes (26): TRIM59, DHX38, EXOC4, PGPEP1, IFRD1, MTHFSD, SWSAP1, PHC3, ALDH1A3, UBE2S, SPON1, SLC30A4, PCED1B, VCAN, RXRA, SYNJ1, SERF1A, ZNF573, FRMD3, TRIM33, TOGARAM1, TMSB15B, ANKRD44, SLX1A, LPCAT1, BLVRB

Column: pcbi.1010761.s009.xlsx-Endo_GEMs-V819
Genes (25): ZNF678, PCDH12, KCNK6, OSBPL11, RNASEL, RAB30, ATP2B4, MILR1, KLHL17, YY2, POLR2M, CD79B, PHKG1, SETD5, TMEM106A, PIK3CB, EML3, RAP2C, PRKCE, DHRS1, TOX2, LMBR1L, ZFC3H1, EVI5L, STXBP2

Column: pcbi.1010761.s009.xlsx-Endo_GEMs-V820
Genes (27): CCDC126, CAV2, RAB24, PREPL, PRKAB2, APOBEC3D, TPP2, RIN3, TMTC1, WASHC2C, CNOT4, NDRG2, USP9Y, NCOA1, TSPAN7, CBR4, RANBP9, ATP11A, PRR12, SESN1, DUSP28, DDHD2, AP3S2, PI4KA, REV3L, IFI27, NABP1

Column: pcbi.1010761.s009.xlsx-Endo_GEMs-V821
Genes (25): ZNF587, PTGS2, PHF21A, ZNF142, ZNF385A, WASHC4, P4HTM, KIAA0586, TAF1A, CDKN2A, GOLGA4, SLC2A14, MIB1, PLA2G6, KCTD7, ADAMTS10, CFH, SPIB, UBE2S, SERPINE2, TMEM167B, SH2D3C, RBMXL1, MED26, NUDCD3

Column: pcbi.1010761.s009.xlsx-Endo_GEMs-V822
Genes (26): ARL8A, RIC3, ACLY, ZNF516, CCL20, POLR1F, CRYZL1, PIDD1, ZNF790, GMCL1, SGPP1, CYB561D2, KPNA6, ZNF222, DCTN4, OAS2, CXCL14, INKA2, GABPB2, MLXIP, CPEB3, GXYLT1, ADNP2, LIMA1, CABP4, CUL3

Column: pcbi.1010761.s009.xlsx-Endo_GEMs-V823
Genes (24): ZNF583, RAPGEF6, QTGAL, CAPRIN2, BPGM, TAOK1, SSX2IP, FAM174B, EFEMP1, URI1, FAM193B, RIF1, ZNF273, KIAA0930, GPR137B, NR4A3, NBPF11, ACKR4, TAS2R14, LRRC58, PLCE1, FAM228B, MARF1, MLXIP

Column: pcbi.1010761.s009.xlsx-Endo_GEMs-V824
Genes (26): H1-4, GRHL1, ADPRM, JAK3, PDS5B, SIPA1L1, ARHGAP19, RAB11FIP1, YJEFN3, PPIL2, HCK, NCK2, ZFR, GCHFR, QPCT, TMEM273, OGFRL1, FMR1, CASP10, NEFL, CUL2, HGF, ITPRIP, GALNT1, ZNF76, H3C10

Column: pcbi.1010761.s009.xlsx-Endo_GEMs-V825
Genes (25): ARAP1, HAUS2, AK5, C3, HECTD4, DYRK1A, MAML2, ARRB1, TCEANC, ZNF813, OTUD5, OTUD3, DNAH1, SULT1A1, KIF13B, RASA2, OSGEPL1, ORMDL3, BORCS5, FEM1B, ZNF28, USP12, CCL5, CCL7, P2RY11

Column: pcbi.1010761.s009.xlsx-Endo_GEMs-V826
Genes (26): SERP2, SEC23IP, RMDN2, PTTG1, ASS1, PUM1, KLK1, TENT4A, UBR1, CLK2, TMEM176A, STC1, GLE1, CISH, RBM12, DIPK2A, TNFAIP3, ZNF440, C1orf21, MBD5, RIPOR2, EPB41L3, LINS1, ATG9B, PPP3CB, CLEC16A

Column: pcbi.1010761.s009.xlsx-Endo_GEMs-V827
Genes (25): SLC16A11, RDH5, UBXN2A, DGKQ, ASPHD2, RPTOR, PHF3, ZNF563, PIK3AP1, PTTG1, TOR4A, LAMB3, LRP2BP, IER5, BTG2, MYBL1, UBA7, ACTG2, CGRRF1, SCX, PDE4A, FEM1B, MTSS1, CEBPB, TMEM86B

Column: pcbi.1010761.s009.xlsx-Endo_GEMs-V828
Genes (27): SEC23A, RNF146, POGLUT1, SPRR2E, USP32, NDE1, EPB41L3, TENT5A, NPEPPS, LDLR, ZNF568, KIAA0513, INKA2, FUOM, DYNLT2, SAMD10, ERO1B, FANCB, CALHM2, P2RY11, JHY, SKIC3, ZNG1B, SETD5, PID1, RBM12B, CRABP1

Column: pcbi.1010761.s009.xlsx-Endo_GEMs-V829
Genes (25): C6orf47, KAT2B, SPRR2D, PEX39, SPON2, TMEM88, HMBOX1, CEP120, CLN3, TOB2, ABCG1, STARD3, REC8, ZNF329, USP36, MAP1A, LRRC58, PXYLP1, STAT5B, COL13A1, SLC5A3, WBP1, PITPNM2, ZBTB48, ARID2

Column: pcbi.1010761.s009.xlsx-Endo_GEMs-V830
Genes (25): DDX60, SPINT1, PPP1R12B, RIPK2, MTRFR, SLC71A2, KDM2A, ICOSLG, CAMKK2, SLC5A3, RINL, TSHZ1, MRPL10, GALNT7, SMIM1, ING3, GATAD2B, CEP85L, FLVCR2, MYL2, AZI2, ZNF821, RFWD3, NCDN, CST1
